Paper: PMC6026876
Gene lists read by software from the paper's tables and supplementary files (Rummagene). Names were converted to human gene symbols, whatever the organism studied; row order is not kept.

Column: MOL2-12-1047-s003.xlsx-Sheet1-Unnamed_3
Caption: 0.04. Finally, 1252 specific hyper/hypomethylation CpG sites, corresponding to 888 genes, were identified (Table **S2**)  Table S2. The specific hyper/hypomethylation CpG sites and the corresponding genes  Click here for additional data file
Genes (691): ABCA1, ACTRT2, ACYP1, ADAP1, ADCY5, ADCY8, ADGRF5, ADRA1A, ADRB3, AFF3, AGAP2, AGAP5, AGR3, AGTR1, AHSG, AIRE, ALAS1, ALDH1A2, ALDOA, AMN, ANKRD39, ANKS1B, ANXA8L1, APBA2, APOA1, ARHGAP25, ARHGAP9, ASB16, ASIC2, ATP4A, ATP6V0C, ATP8B2, ATXN7L1, AXDND1, B3GALNT1, BCHE, BCL11A, BCL2L15, BDH1, BFSP1, BMAL2, BOLL, BRSK2, BTBD3, BTG3, BTN1A1, BTNL3, C10orf53, C12orf56, C1orf94, C2CD2, C5orf58, CA10, CA9, CABLES1, CACNA1A, CACNA1E, CACNA1G, CACNA1H, CACNG5, CACNG8, CALCB, CALCR, CALHM3, CALML6, CAND2, CAPN12, CARD11, CARD14, CARD9, CBLN1, CC2D1B, CCDC116, CCDC88B, CCDC89, CCDC90B, CCK, CCN6, CD177, CD300LB, CD40, CD47, CD86, CDH13, CDH19, CDKN1A, CDYL2, CEP120, CEP63, CERS3, CFAP95, CFB, CHAC1, CHAT, CHCT1, CHRM2, CHST4, CIMAP1D, CIMIP2B, CIMIP5, CLDN9, CLEC4E, CLIC6, CLPSL1, CMKLR1, CNGB3, CNTNAP5, COL14A1, COL18A1, COL2A1, COL7A1, COL9A3, CORIN, COX14, COX19, CPA6, CPLX2, CPNE5, CR1, CRABP1, CRACD, CREB5, CRHR2, CRYBB2, CRYGB, CSMD2, CST4, CTPS1, CXCL12, CYB561, CYP11A1, CYP11B1, CYP2C9, CYP2W1, DACT2, DAW1, DCAF4L1, DCHS2, DDC, DDX4, DDX5, DEF8, DEFA6, DEFB1, DEFB128, DENND5B, DGKQ, DGUOK, DHRS3, DKK3, DLEU7, DLK1, DLX1, DLX5, DMRT2, DNAH6, DNAH9, DNAI2, DNALI1, DNTT, DOC2B, DOCK5, DPP10, DPP6, DPYS, DPYSL4, DSC2, DUS1L, DUSP29, DYSF, EDNRB, EFCC1, ELANE, ELF5, ELFN1, ELOVL2, EML2, ENTPD3, EPB41, EPB41L3, EPDR1, EPHA6, ERMN, ERN2, EXOC3L1, FAM111A, FAM124B, FAM171B, FAM178B, FAM43B, FANCI, FBP1, FBRSL1, FBXL18, FBXL5, FBXL7, FETUB, FEZF1, FGF10, FGF12, FGF6, FGFBP2, FHL2, FLVCR2, FOXC2, FRZB, FUCA1, FUT3, G6PC3, GABRA1, GABRB1, GABRB2, GAL3ST2, GALR1, GARNL3, GAS2, GASK1B, GDNF, GFI1, GFPT1, GGT6, GGTLC1, GHSR, GIMAP5, GINS2, GJA10, GKN2, GLT1D1, GML, GNAS, GORASP2, GPHA2, GPR137B, GPR139, GPR180, GPX3, GRAMD2A, GREB1, GRID2, GRIK3, GRIK5, GRIN2B, GRM3, GRM5, GRXCR1, GSTM4, GULP1, H2BC12, HAAO, HAND1, HCK, HDAC9, HECW1, HENMT1, HES5, HGF, HHIP, HHIPL1, HMX2, HOXA1, HOXD11, HRG, HRH2, HSD17B4, HTR1A, HTR3B, HTR5A, ICAM3, IGFALS, IGFL1, IGLON5, IGSF9B, IL11RA, IL17RE, IL26, IL6R, IMMT, IQCF2, IQCF5, IRF4, IRF8, IRGC, IRX3, ISL1, ITGA2B, ITGA8, ITLN2, JAML, KALRN, KCNA1, KCNA10, KCNC2, KCNE3, KCNJ15, KCNJ3, KCNJ6, KCNJ8, KCNK10, KCNMB2, KCNS1, KCNV1, KCP, KDELR1, KDM2B, KHDRBS2, KIAA0319, KIAA1191, KIAA1217, KIF6, KIRREL3, KL, KLF11, KLHL14, KLHL33, KLK1, KLK13, KLK14, KLK2, KLK3, KLK5, KLK9, KRT1, KRT6A, KRT71, KRT79, KRT85, KRT86, KRTDAP, KSR1, KY, LAMA3, LAMB3, LAX1, LEMD1, LGALS9, LGSN, LHFPL3, LHFPL5, LIMD2, LIPE, LMO3, LOX, LOXL2, LPAR5, LPIN3, LPO, LRIG3, LRPAP1, LVRN, LY6H, LY75, LYPD1, LYPD5, LZTS1, MACROH2A1, MAN2B2, MAP2, MAPK15, MARCHF11, MAS1, MCHR2, ME3, MED21, MEGF11, MEIS2, MEP1A, MESP1, METTL21C, MGMT, MGRN1, MIA2, MIDEAS, MIOS, MIP, MLLT10, MMP2, MMP3, MNX1, MOBP, MOCS1, MORC1, MOSPD3, MR1, MROH6, MT1M, MTCL3, MTSS2, MUC16, MUC5B, MYCBPAP, MYH6, MYH7, MYL11, MYLK4, MYO16, MYO1A, NAPEPLD, NAPSA, NAT16, NAV1, NCAM2, NCCRP1, NEK6, NEU4, NEUROD1, NEUROG1, NEUROG2, NFATC4, NFYB, NIBAN1, NIPSNAP3B, NLGN1, NLRP10, NMBR, NMNAT2, NOS3, NOTCH4, NOVA2, NPSR1, NPY2R, NRROS, NRXN3, NSG1, NTF3, NTM, NXPE3, OR1B1, OR1F1, OR4D10, OR4F15, OR4K13, OR4Q3, OR7E24, OSBPL5, OSMR, OTOP3, OTP, OTX2, P2RX7, PAK6, PARP1, PATE1, PATE3, PATE4, PAX6, PAX9, PCBP3, PCBP4, PCDHB11, PCDHB5, PCDHB6, PCDHB7, PDE6B, PDX1, PELI3, PEX5L, PGAP4, PGLYRP1, PHACTR2, PHACTR3, PHYHD1, PIEZO2, PIP5K1A, PIP5K1B, PKD2L1, PLB1, PLCD1, PLD1, PLEC, PLEK2, PLEKHB1, PLEKHG7, PLIN1, POC1B, POC5, PODN, POMT1, POTEA, POU2F3, POU4F3, PPARG, PPFIA2, PPP2R2B, PRAP1, PRDM13, PROX1, PRR35, PRSS12, PRSS16, PRSS21, PRSS50, PRSS8, PSD, PSG6, PSMB11, PTF1A, PTH2R, PTPRT, PXMP4, QTMAN, RAD54B, RAMP3, RAPSN, RASGRF1, RASGRP2, RAX, RBFOX1, RBM24, RBMS1, RBP2, REC114, RGL3, RNASE11, RNF17, RNF186, ROBO3, RPAP3, RPRM, RSAD1, RTN2, RUNX1T1, S100A2, S100A3, SBK2, SBSN, SCARA5, SCGB3A1, SCMH1, SCML4, SCUBE2, SDR16C5, SEC61A2, SEMA3A, SEMA5A, SEMA7A, SENP2, SEPTIN9, SERPINA12, SERPINA5, SEZ6L, SFN, SFRP1, SGO1, SH3BGRL3, SHISA6, SIGLEC12, SIGLEC8, SIPA1, SIRPB2, SIRPD, SIRPG, SLAIN2, SLC23A1, SLC25A51, SLC30A10, SLC34A1, SLC38A8, SLC44A4, SLC46A2, SLC4A11, SLC51A, SLC6A18, SLC6A3, SLC6A5, SLC7A4, SLC7A9, SLC9A9, SMARCAL1, SMPD3, SNN, SNRPD1, SNRPF, SNRPN, SNX31, SORCS3, SOX15, SOX6, SPEG, SPEM1, SPP2, SPRR1B, SPRR2B, SPRR2D, SPRR2E, SPRR2F, SPRR3, SPRR4, SRC, SRSF10, ST8SIA3, STK31, STXBP1, SULT1E1, SV2C, SVEP1, SYCN, SYNGAP1, SYT1, SZRD1, TAAR9, TAP1, TBX2, TBX5, TBXT, TCF21, TCF4, TEDC1, TEKTL1, TEX101, TEX35, TFAP2D, TFR2, TGM1, THY1, TMC2, TMEFF2, TMEM174, TMEM179, TMEM196, TMEM200C, TMEM215, TMEM216, TMEM222, TMEM233, TMEM26, TMEM40, TMEM45A, TMEM52, TMPRSS12, TNFAIP8, TNNT2, TNS2, TNXB, TP73, TPH2, TPM3, TPRG1, TREH, TRIM2, TRIM55, TRIM67, TRIM9, TRPA1, TRPM8, TTLL2, TTR, TTYH2, TUB, TXNDC15, TXNL1, TYRO3, UBD, ULK1, UNC119, UNC93B1, URAD, USP24, USP36, USP4, USP46, VASH2, VGLL4, VSNL1, VSX1, WDR17, WDR72, WNT16, WNT5A, WSB1, XCL1, XKR4, XKR5, XKR7, ZBTB40, ZC3HAV1, ZDBF2, ZEB2, ZFYVE28, ZNF175, ZNF229, ZNF257, ZNF560, ZNF582, ZNF585B, ZNF626, ZNF692, ZNF710, ZNF776, ZNF804B, ZNF835, ZSCAN23

Column: MOL2-12-1047.nxml--Unnamed_0
Caption: evaluate the performance of the model, which obtained a classification accuracy of 90.96% (Table **3**)  The confusion matrix of Bayesian network classification. Each row of the matrix represents the instances in a predicted cluster, and each column represents the instances in an actual cluster. C1–C9 are the logograms for clusters 1–9C1C2C3C4C5C6C7C8C9
Genes (7): C2, C3, C4A, C5, C6, C7, C9
